Source: Rummagene, which extracts columns of genes from supplementary tables. Genes are given as human symbols even where the study used another organism, and not in the table's order.

Genes (86): RPS24, AKIRIN2, RPS2, EIF4G3, RNPS1, RPL35, RPL13, RPL12, RPS3, E2F3, RPS7, IQCH, RPL10A, CCT4, RPS8, UBE2I, CCT7, RPL35A, NUP155, MRPL48, RPL29, RPL23, RPL6, RPL37, RPL38, RPL26, RPL24, RPL31, RAD51D, SNRPB, RPL32, RPL18, DDX3X, ZNF768, TXN, RPS15, ACAP2, RPS14, CSNK1E, SERBP1, RPL9, RPL37A, POLR1D, CDC7, NACA, RPL17, EIF3D, ARK2N, USP39, RPS3A, RPL7, CSNK1D, PUM1, DDX31, RPL27, EEF2, SQSTM1, RPL39, HMGN1, RPL15, SF3B3, DPY30, EEF1G, SEC31A, RPL11, RPS6, RPL36, RPS4X, TMEM68, EXD1, RPL34, AASDH, RPL3, RPS15A, RPL7L1, RPL5, DEPDC5, GLO1, YWHAE, FAF1, RPL41, PPP2R2A, EIF3B, EIF4G1, BCL2L1, RPS10
Column: 41598_2022_5947_MOESM4_ESM.xlsx-Sheet1-Unnamed_1
Caption: observed, however, at genes “universally” bound by WDR5 in human cell lines2 (Supplementary Table **S3**)  Supplementary Table S3

Genes (2299): WDR82, PDIA4, GFOD2, TTC33, IQSEC1, MICU1, ISY1-RAB43, KIAA1143, DAAM1, LHPP, YBEY, ELOVL1, MTX1, SFXN4, CIZ1, PREP, S100A1, USP50, ASB7, FSD2, PPIL1, VPS18, KBTBD2, SNX30, GCC1, RND1, FASTKD1, TCTN1, MSMO1, IPO8, ABHD6, GOLGA1, ENGASE, ATP5IF1, NFATC1, SFR1, HACL1, PRC1, CC2D1A, GABPA, TMEM87B, MFHAS1, ATG2A, ASB8, CBL, HPR, EMSY, OSTF1, OFD1, SYNJ2BP-COX16, L3MBTL1, PLIN3, DDIAS, CLIP3, PEX14, EIF3A, HS6ST1, TRIM7, ERI3, FAM78A, PPTC7, DBF4B, TIPIN, HPS1, PRKCQ, P2RX2, DUT, NUDT2, LAPTM5, ADM5, CNOT9, PDPR, USP22, CYB5R3, TP53I3, SLC34A3, TNIP2, SART1, ELAC1, ZNF212, IL17RA, ABHD2, KLF15, METTL14, CCNJ, TMOD4, SGCB, FBXO43, PHC3, SUPT16H, PPP1R16B, NAA35, SLC9D1, URGCP, SLC25A15, PIANP, YBX1, TAOK3, SOAT1, BFSP2, SSBP2, MTIF3, DYNLRB1, USP8, PAIP2, ZDBF2, TLR10, VPS13D, TFIP11, BCOR, RBM17, GAPVD1, CBY1, ADPRHL1, MAP4K4, INTS12, INTS2, PPM1K, VSIR, ZNF394, MAPK7, RXYLT1, DYRK1B, CERS5, ZNF484, CPNE2, IRF4, RAB18, KDM4B, ADA2, CBFA2T3, TTC1, IQCB1, FOXN4, COG3, PAN2, THAP5, RHOT1, RPS6KA5, DTX2, EVI5L, RPAIN, BCAS4, CAMK2D, FBXO6, RGS16, TP53INP2, GOLGA5, DMC1, STT3A, MAPKBP1, FZD6, PLS1, ZC3H18, ELOVL5, PRDM15, NPRL3, ZNF738, PDIA3, SIRT6, TAB1, CDHR2, AMDHD2, CDK13, CTBP1, ZNF419, OPA1, ECEL1, SPG21, DCAF12, MTMR2, AAR2, ZBED8L, FAABTP, GCSAM, TNFRSF10D, SYNJ1, KLHDC10, SIRT2, MS4A1, MORC3, COG1, JTB, MRPS16, TUBB1, LARP1, CAMKK2, EPG5, PRIM2, POFUT3, CEP89, CEP120, MRPS7, GLI1, GTF3C1, PPP6R1, FEZ2, ATRAID, SP110, ZW10, ZNF256, ACTR3C, LETMD1, TOR1AIP1, TBC1D8, PTCH1, ERGIC1, ANAPC16, NT5C2, KIAA0753, MTMR10, PAN3, CNPY4, NUBPL, SPACA9, INSIG2, RANBP10, ATOSB, PCNA, ZYG11B, COMMD9, U2AF2, CFAP97, SRBD1, MYOT, VCPIP1, ACAP2, ZNF184, CPSF7, HDLBP, PNKD, C18orf21, AGAP2, TMEM134, MBIP, KLC4, COG7, MRPL49, CISD2, MSL2, YWHAQ, LARS1, ANAPC2, PRX, GPBAR1, ZNF555, STARD7, STAT3, FUBP3, CALM2, EMP3, RASGRP2, CPNE5, ATG16L1, FOXP4, ARSB, RAB6A, CDKN2A, RPL9, TMEM63A, RTTN, VPS29, ANKMY1, VRK1, RBSN, LTBP4, CD22, RBMX, KCNA6, GPR18, MME, RIMS3, NIPAL3, TASP1, VCP, BPTF, WDR59, ZFTRAF1, ERCC6L2, CLCN2, DVL3, GDI2, LTAP1, SERGEF, TEC, C11orf71, RETSAT, CHMP1A, SLC6A16, KCNQ5, PPM1A, BLVRB, DAZAP1, TUBGCP5, RPL3, INPP4A, ARFIP1, ACOT8, SSH3, DOLK, XYLT1, PRPF6, UBE2L6, SEL1L3, LY86, SLC17A7, KIN, IFT122, CASP9, RNF8, ACAT2, C6orf163, PRKAR1B, ZNF791, REXO2, ZNF350, RMC1, TTF2, AKAP8L, SLC25A20, KLHL36, ANO6, SKA2, DFFB, UBE2T, MCOLN1, INPP5K, ABCB8, MOB3A, ZNF780A, ITPKC, ELF1, MED13L, CDKN1B, AICDA, COPS7B, MCRIP2, ZNF44, EPHX1, USP45, LCMT1, ADAT1, LSG1, NDUFS8, SNX29, ITPKB, KIF13B, YIPF1, TINF2, FOXO1, CELSR3, LIPE, ZNF329, CABLES1, SMC6, CAMKMT, SECISBP2, APBB1, MBTD1, MAST3, KCNK12, GDAP1, CRY2, NOTCH1, MARCHF6, PIGV, ADNP, PSMA8, FXYD5, GLRX, ZEB1, PXMP4, CALCOCO2, PDLIM3, GET3, SETD4, KCTD10, EXOC3, TXN, C14orf93, ADAM15, FAM149B1, KATNIP, IL4R, TRIP6, COTL1, DENND2B, DDHD1, RB1, C20orf96, ZNF827, ZNF25, STAP2, C12orf43, AP3B1, SSTR2, CD81, TXLNB, NISCH, SLC68A1, SETDB2, ACVR1B, DENND1C, ING4, ZC3H3, ARFIP2, TOMM40L, RPL35A, ACOX1, HMGCS1, TJAP1, DEMA1, HGSNAT, BCL2L1, REPIN1, CCDC93, MYO18A, TAX1BP1, TLE3, SLC2A4RG, ACP5, CMTM6, TCF3, ZNF765, MRI1, APAF1, NUMBL, CHLSN, EIF2B4, YEATS4, ASCC2, SIAE, IGF2BP3, AAGAB, STRIP2, CCDC24, SLC11A2, MBD4, PPP3R1, TAS1R3, RAB22A, CACNB1, TRAIP, SPHK2, BMP2K, MGAT3, ODC1, SLFNL1, DNAJC4, CTPS1, THAP2, DCUN1D3, ST3GAL3, SPDEF, PGAM5, ATF6, FAM221B, CUTC, FLYWCH2, KCNK7, STRBP, EXOC7, MEGF8, GPR68, CHD7, CPT2, TLN1, SPON2, PRKDC, ERCC6, CSK, DESI1, ZER1, TYSND1, DNAAF1, RNF20, ATP6V1D, ZSWIM4, LRRC8E, MFSD11, LIN52, CCDC136, SCIMP, FAM216A, DTD2, IQGAP1, CDT1, RABGAP1L, SLC38A7, HSPA5, GNPAT, PMS1, NR3C1, ABCC5, GLT8D1, KAZALD1, WWC3, IFNLR1, ZSCAN22, LPAR6, IL11RA, PLOD1, MED16, CATSPERZ, RNMT, SERINC4, ZNF420, RPS24, DYNC2I1, PUS1, PKNOX1, ZNF277, NGDN, XKRX, GCH1, CTBS, B4GALT4, XPOT, KCTD13, RAB3A, LTC4S, C11orf42, ERCC2, GLB1, ANKRD13A, CDC7, CCDC88B, MFSD1, VASH2, SUGP2, RAD52, PFKFB3, INKA2, TASOR, CARD11, BYSL, CUL3, HEATR5B, CUL2, SLC66A1, TK2, SMG9, STIM1, RFT1, SP4, C6orf62, ATM, HP1BP3, ATL3, HECTD3, CCT6B, PLCG2, RIMKLA, GABPB1, IRAK2, TEAD2, SCUBE3, SLC25A41, HNRNPR, HEXD, RNF41, GTF2H3, TUBGCP4, ELMOD3, UBQLN1, PBX3, PALB2, YY1, NUCKS1, UBOX5, TFDP2, CTDP1, HERPUD1, STAG1, AP5Z1, TRIP12, GGPS1, NDUFC2-KCTD14, ARHGAP11B, EEF1G, TLE5, CCDC90B, IRF2BP2, PPP2CA, GCNT7, SRRD, KIAA1549L, ATOSA, MND1, FAM81A, SLC35A3, NFE2L2, METTL25B, PHF14, GADD45GIP1, EPC1, ITGAL, XRRA1, ZACN, VAMP1, KLHL20, PDIK1L, MED15, SMG7, NKRF, WASF1, LUC7L3, CEP104, PHOSPHO1, DDX52, METTL17, DHX57, EXTL3, ABHD17B, TMEM237, DNAJC24, TIMM9, NDUFA10, SMPD2, LMTK2, ZNF236, MED6, HEBP2, PATZ1, EARS2, STIMATE-MUSTN1, SYNGR4, ITGA4, MTERF3, EXOC2, WDR70, SMTNL1, AURKA, TMEM116, FCRLA, COPS8, C16orf95, POLR3F, MBLAC2, MAP3K5, NOL3, ATG2B, BRAP, TRAF6, NETO2, ID3, C1orf159, VPS33A, ZNF706, STAB1, C21orf58, CNBP, MTHFD1, RBM45, CCAR1, POLE, PAFAH1B3, GNS, TM9SF2, SCYL1, CENPH, IMP4, ENO3, ATP13A1, GPR160, TPCN1, AUH, HSF4, MYL5, TIAL1, MED13, NUDT21, PLIN4, METAP1D, BAP1, EIF4G2, SETD2, HSH2D, CENPS-CORT, PSPH, NPAT, MIGA2, OSBPL2, POLH, DPH1, BLOC1S2, SPEN, LPXN, C2CD3, DYNC1I2, TEPSIN, PPP1R14B, YTHDF1, CEP128, XPO1, RMDN1, ATG9A, WBP2, CCDC18, HEMK1, DRG2, FUCA1, GPATCH1, RETREG3, GATAD2B, MAPRE2, PPHLN1, CCDC138, NRGN, WASHC5, RAB27A, PACSIN1, TECPR1, ARAP1, DUSP18, APOF, ZBTB1, MTFR1L, ATP6V1H, ANKS1A, TMEM120B, CD68, SNIP1, MED23, PPM1F, HTT, TAF13, RBM42, ZNF416, ACSF3, SPTLC1, SUPT7L, AFF4, POU2F1, KIDINS220, COG5, TIMMDC1, HSP90B1, ENDOU, ZNF461, WDR19, PRPF18, A4GALT, ATIC, ZNF468, IL17RC, BCL2L13, NSRP1, ACTMAP, CKAP4, PAAF1, TANGO2, CAST, VWC2, CDC20, SLAMF7, WDR4, ZNF189, PPP1CC, PLRG1, G3BP1, CDK1, NMRAL1, AKT1, ENDOV, SREK1IP1, ACOT13, DBF4, ZBTB43, KIF3B, SCAMP4, NFYC, HELB, OMA1, KICS2, TMED8, IPPK, SLC35C1, UBA6, ASIC3, ZNF837, FASN, NEK4, PSMA5, PIP4K2C, RPL38, TSC22D2, CCDC122, CACTIN, SLX4, CLSTN3, TNPO2, ARL6IP6, ASB2, ECI2, PIP4K2A, BTBD19, TBCEL, POLI, FOSL1, TYK2, SCYL2, PIGF, APC2, MIA3, RNF19B, RFNG, QTGAL, CARS2, RAB13, TSSK2, UPF3A, MYH10, TBCB, STAG3, WHAMM, UVRAG, LSR, ANKS3, RASSF3, HMOX2, SLC30A4, PARD6A, PGM2, C9orf40, DNTTIP1, VPS8, CISD1, PXK, UFL1, TUT7, SEMA4B, ATP6V0D1, LYAR, ATP5MC1, HARS1, PBXIP1, PRSS27, RPL31, STAT5B, PIGS, ARG2, DCK, RASGEF1B, ZCWPW1, LMBRD1, TRIM68, DENND1B, NCAPD2, LIPA, VPS9D1, IFI16, STX6, LDHA, BNIP1, ZNF493, MARCHF1, PFKFB2, UBE3B, RPL34, GPLD1, PDE4A, SAR1B, PASK, NKAP, ZC3H4, NR1I3, PPIB, RTF2, CHAC2, C11orf24, GABPB2, CAPN1, TMEM209, SAMD8, CES3, RPS14, C5orf34, LYPLAL1, ABCC10, ZMAT2, ZNF775, RFTN1, PSAP, PIK3R2, ZBTB18, ANKRD13D, HELZ2, SLC4A1AP, RGS13, RMI1, NDUFA13, SEC11A, VWCE, DNAAF2, DYNLT2, ATP5F1D, RC3H2, TNFAIP8L2-SCNM1, PYGO2, VPS41, RSPH9, NEDD8-MDP1, TMEM219, PPIA, STX12, ADCK2, EVL, ARID5B, NCOA3, RSU1, ATP6V1E1, ICAM2, POLR2C, KRABD3, CYB5D2, FBXL4, USP37, PDCD7, NIPA1, ACADM, TIMM22, SRCAP, PRRG2, CYB5R1, MTCH1, RBM33, ATP2A2, TOMM70, XBP1, RRM2B, VPS50, TPT1, DPH5, ZNF611, FBXL3, MCM9, RPL15, SPG11, TICRR, MAP3K11, SMIM13, ZC3HAV1, GABRB2, TIMELESS, BTBD10, TNFAIP8, RCCD1, JDP2, ACAD8, KRAS, TTC5, IPO7, WIPF2, LONP1, PDK1, TOR1A, PMVK, SNX19, MRPS27, PPFIBP2, RASAL3, CDCA7, SETMAR, FBXO30, CEP63, CCDC57, RPL39L, LTBP3, PHF20L1, OSBPL7, PAICS, FKBP7, CEPT1, ST6GALNAC2, ALDH16A1, OS9, IDUA, CHRM5, ZBTB44, CROT, DMPK, CTNNBL1, RBM19, CIMIP2A, NQO2, STK38, MTCL1, AANAT, IDH1, ATG13, FAM89A, RASAL1, REL, LPIN1, GPI, HEXA, TPD52, TMEM123, POC1B, MCOLN2, IFT38, CHD6, EPM2A, DCAF5, RHBDD1, MRPL39, GPN1, MBD3, GEN1, APOLD1, ZFAND3, ZNF600, RHBDL1, NOD1, TRAF3IP3, PCOLCE, SH3BP5L, SLC44A1, SIRT5, STK25, VPS53, CLN3, CNR1, TCL1B, RCBTB1, SKIC8, RPS6, GALNS, COMMD2, NUP210L, ATP13A2, PGPEP1, RFC4, PUM1, CYP3A5, RPS6KB2, CFAP251, PIGZ, GEMIN2, CANX, TIPARP, IL12RB1, TM9SF1, ALCAM, SLC17A9, MTR, PRDX4, ZSCAN25, ELL, LRRCC1, FOXN3, SAP30BP, TBC1D9B, COQ8B, TNFRSF21, MORN3, TMF1, SLX4IP, ALAD, PDHB, MBLAC1, ZNF45, SEC24A, SLC29A3, RAB3GAP1, STT3B, ST3GAL4, GTF2H5, IFI27L1, IKZF3, RGS14, POLB, CCDC110, ARHGAP9, TSLIG3B, CLN6, TTYH3, ELP1, SLC67A2, TRIM22, LEMD2, KLHL7, AGPAT2, FERRY3, ARHGEF2, SYTL1, TMBIM1, SMC4, KLRC4-KLRK1, MMP25, MRPL2, AP4E1, HCRTR1, NAP1L1, GPATCH3, PRPSAP2, FRS3, SRRT, RPL10A, AP1M2, FAM53A, NAGPA, ZC3H12D, TRIM56, DNAJA3, YIPF3, APOL2, ATAD2, NCBP3, FAM217B, TBC1D5, TSC22D4, HOXA2, MSH3, YIF1B, SPIRE2, OIP5, WIPI2, CFAP96, EDC3, MAVS, MTMR3, LARP1B, TMPO, CHMP5, KLHL26, LRRC46, HSD17B14, SH3TC1, DHRS12, MED12, ZNF440, FKBP4, EWSR1, RNF123, BCL11A, SYCE2, NDUFB5, EFCAB14, ZNF860, SFXN2, HMGCR, COX20, C17orf78, SMARCB1, CTNS, PPP1R3D, CREB3, EXO1, CCDC88A, CREBRF, RPL26, TSPO2, TBC1D23, PPP1R12B, MTIF2, E2F5, ZC3H6, TMCO1, SPNS1, WNK1, SLC26A6, AP1M1, TRMT1L, PRKCSH, GYS1, ZNF354A, STK11IP, EIF3D, ZFAND6, RPS7, CLCF1, TRIOBP, ZNF410, KIF18B, ZNF383, WDR47, SPCS2, NSMF, PCYOX1, ADHFE1, STX7, ZBTB49, ZNF20, STAT1, RALA, INTS4, SNX22, RCBTB2, WDR48, UBA2, BOD1L1, WTAP, RPL13, CHRNB2, SLC9A1, L3HYPDH, ZFAND2A, PILRA, RNF185, MCM4, UBAP2L, SIRT4, SLC10A7, SMU1, R3HCC1, EEF2K, PIN4, ANKLE1, TOX, PLCD1, LIN9, RPL39, DPF1, TKFC, ARMC5, SIPA1L1, STXBP1, NAPSA, HNRNPU, ZNF224, TGFB3, SMYD4, FAM174C, RHPN1, CYP39A1, ASB6, TIGAR, ZNF714, ALKBH2, PRKCZ, MAN2B1, ING1, BTN3A2, C3orf18, KANK3, AAMP, RSPH14, ZNF251, BCKDHA, GGH, FLII, METTL23, MNT, PLA2G6, BCL10, C10orf105, SUPT4H1, SPINT2, DHX33, TRAF3IP2, TUBB4B, ELMO2, PTPN1, STAM2, P3H1, PIP5K1C, PTCD2, TENT4A, SLC49A3, CXXC5, ABCF2, LANCL1, ZNF529, SLC39A1, RNASEH2B, ANXA11, TEF, TCP1, NCEH1, GPAM, ARRDC2, SETX, PICK1, LRCH4, ZNF57, TSPO, DNAJC16, PHAF1, ADD1, ZNF34, CSNK1D, WRAP73, MLH1, SELENOW, PSEN2, ST8SIA4, NAGS, ARID1B, DEGS2, TREML2, KCNJ9, EIF3B, ATP2B1, KLHL15, ACAP1, SET, PDIA6, KDM8, CROCC, NIBAN3, IL17B, UHRF2, GPR61, TBC1D13, TBKBP1, ZNF530, ZSCAN32, WDR45B, POFUT2, CCT4, SUFU, SHKBP1, DALRD3, MRPL15, NDUFA9, GRAMD4, ARMC6, RCOR1, HMGB1, CTNNBIP1, KMT5A, CPEB2, QSOX1, NCR3LG1, NF1, DMAP1, METTL21A, RUVBL1, KLRC3, RPS2, RCC2, COX18, PAK4, EHD4, RAB2B, PSMA3, RPS3A, MXRA8, WASHC4, HS1BP3, IMMP2L, OSM, OXNAD1, HIVEP1, AIP, AGFG2, SELENOT, PARD6B, SNX21, ZNF746, FAHD2A, CMTM7, SFT2D1, DLEC1, SGPL1, LRSAM1, JARID2, SCD, PATE4, STK17A, CPEB4, ANKEF1, SDHAF4, ANP32B, CREM, ACP2, PPME1, SENP2, DCAF17, LTN1, MARF1, APC, FMO2, TRIM21, ECHS1, SIK3, BRMS1, SLC35G2, RAB3D, RALGAPB, PSEN1, CCM2, VPS4B, HMCES, DRC8, RIF1, SYNRG, S1PR2, TRIM66, PPP2R5D, CETN3, MAP1S, EEF2KMT, ZC3H14, NFYB, DFFA, ARID2, TMEM143, GNB4, MRPS18A, AREL1, CCDC106, PAX5, EFHD2, PYROXD1, CDS2, SLC9B2, POLD1, ZNF761, EEA1, POLR3K, TSACC, COPA, IMPA1, AP1S1, PEDS1-UBE2V1, VPS4A, GSK3A, PFDN4, NOL8, PI4K2A, XAB2, ZNF473, GTF2F1, PLEKHA8, UBR1, CLCN4, STAG2, ZNF789, MGST2, DRC4, MICALL1, GPR19, BSDC1, KNTC1, CLEC2D, DHFR, CABP4, PCM1, ERLIN1, LDLRAP1, PRPSAP1, SQLE, TTLL5, CCNG2, PMS2, ZFHX3, ANP32A, PRUNE1, TLCD3A, MGST1, FBXO46, HDGFL2, HGS, PLD2, ZFYVE26, NPAS1, ATXN1L, PPIL2, ZGRF1, ANKRD52, OTUD4, CRAMP1, PDE6D, AGTRAP, ATF1, SMARCA2, TLE4, ISOC2, MYPOP, SERF2, RFC5, CD53, MBTPS2, SH2D3A, KTN1, MCM2, MELTF, ZNF266, NDOR1, ABR, NFE2L3, MRRF, ACACA, BPNT1, SLC15A4, PRMT5, UBE2D3, PANK2, LRPAP1, LLGL1, DCAF6, BICD1, CCDC183, MIDEAS, KRIT1, ICOSLG, CARF, HELLS, MLLT11, SPAG8, SAMTOR, GLS2, CRYZL1, BTN3A3, DENND6A, SUGP1, HNRNPF, TXNL4B, E4F1, SZT2, TADA2A, HCFC2, RPS15A, ELP6, ZRANB3, AMFR, ZNF282, FAM194C, MMAB, MARK4, C2orf76, UROD, MEAK7, HIP1R, TRMU, PLPPR2, VPS37C, PPP1R15A, RNF121, EMC1, FBXO3, ZKSCAN8, TSPAN17, STRADA, EEF1AKMT1, RACGAP1, THOC5, TSEN2, PHTF2, FAM20B, RHOQ, EFNA1, NOP58, EHD1, EBAG9, CKAP2, ZCCHC14, TALDO1, CDADC1, HROB, GLTP, ZNF641, UBTF, ZNF76, SNX11, CARMIL2, NUP133, GOLGA3, CBR4, LAMP1, PCYT1A, AIMP2, PPAT, ZGPAT, FLYWCH1, ATP8B1, SHMT1, SLC9B1, RAP1B, SPRYD7, CFAP157, LNP1, BRCA2, PATL2, CHMP6, KLC2, TRAM2, ABLIM1, MAG, DOP1B, GTF3A, CASP7, ZNF211, LDAF1, JMJD7-PLA2G4B, TNRC6C, GOLT1B, FBXL18, DOCK6, C19orf12, STEEP1, MBNL2, LTB4R, TRMT44, TEP1, RECQL, PIP4P1, REEP6, FBXW4, EIPR1, DDX17, CCDC150, SMIM45, ABCE1, GNAS, ADRM1, RGL4, OSTM1, SLC35F6, VDAC2, UCHL5, NUGGC, VILL, POP4, NACC1, BASP1, POLE2, CEP250, CLCN7, ADAM23, SMAP2, ATP6V0E2, PLEKHA2, NSMCE2, ARHGDIA, AVEN, SF3B6, GCC2, PML, SMAD6, PRELID3A, GPR137B, ACBD5, ORMDL1, RPP30, UQCC2, ERCC6L, XXYLT1, TUT1, SLAMF6, LRFN3, PANX1, ZDHHC14, SGMS1, DHX40, DRC9, RBAK-RBAKDN, TRIP4, TP53BP1, GPALPP1, ANKRD12, GIT2, TRAP1, KATNAL2, MTRF1L, MDH1, ZNF764, LITAF, NUTF2, NADSYN1, STARD3NL, PHF7, CEND1, STRN, HNRNPK, TSC2, NCF4, GMNN, MPC2, EZH2, STXBP2, HSPD1, C8G, MOB2, PTK2B, USP6NL, PNPLA6, RAD23B, GART, CCNI, ANAPC1, RAB26, DDX39A, RWDD2B, FSAF1, SEPTIN7, LMTK3, BLZF1, DDX21, ID4, CXorf38, BPGM, SLC35H1, IRGQ, CASP8, ARMH3, CBX3, BRCA1, RARS1, ZFAND4, TMEM43, ZFAND5, IL6ST, VTA1, PPT1, PGS1, TEX264, FAM234A, RNF170, ANKRD26, MIGA1, C19orf47, SLC12A9, DESI2, DENND3, MYL11, DNPEP, WDR7, EBNA1BP2, SETBP1, RAPGEF5, MFSD8, TST, ZNF235, ADAM10, LYRM2, CORO1C, PGM3, GEMIN6, MFAP4, POLD4, PPP2R2A, PRR29, TBL1XR1, PPP3CC, VOPP1, PPP1R7, RPL6, VDAC1, SRPK2, EAF2, UBE2J2, TPP1, PCMTD1, CAD, JADE1, CTSA, PI4KB, ANKDD1A, SOCS1, CRKL, HMGA1, MED18, TPRA1, USP1, TRIM47, TARBP1, ZNF143, PKDREJ, RTN2, ODF2L, DRC5, NUCB1, NADK2, HSPBP1, TIPRL, ZBED8, MRPS22, FDXR, STRN3, SNU13, PRMT3, PLA2G15, PDE1B, BTF3L4, FHIP1B, XRN1, ARMC12, HMMR, TASOR2, GJC3, NPTN, ZDHHC13, ZC3H8, HPS3, RNF144B, RAB8B, NAE1, SETD5, SH3KBP1, ZNF564, FDFT1, STN1, TRIM11, ZNF510, EXOG, MRPS33, CERK, MFSD2A, CDNF, QKI, RBBP5, DDX50, POLL, PTK2, SUDS3, TSPAN33, STX18, ITFG1, SHOC2, CCN5, EHBP1L1, APOBEC3D, UAP1L1, CLEC16A, PARP4, SLC2A11, RAB11B, EPC2, THAP7, WDR89, YPEL5, RNF224, GNA12, TTC21B, TMEM234, FYN, KLHL5, SERTAD2, LRRC47, RNF31, TAS1R1, AKAP1, ZNF217, BTN2A2, SEMA4A, SMAD2, SEC31B, USP9X, LMNB1, S100PBP, BMF, RNF43, PPIL3, TFAP4, CCNYL1, HEMK2, LRRC27, FAM53B, NDFIP1, UBQLN4, RAD50, LNPEP, CES2, TTBK2, RPL22, ARPC1A, PPP4R2, PYCR3, SMIM20, TAOK2, KCNN3, MNMIP1, SPN, ID2, ZNF227, KLLN, SUSD6, PRRT2, POLR2E, CARD9, SLC39A10, HNRNPD, TOB2, LRIF1, ELAPOR2, TOP1MT, ACSF2, GINS4, CTSW, RPL29, DEF8, SNAP47, DQX1, MAP3K3, GCFC2, E2F2, BIN3, KLF16, MTBP, PRRC2B, PLEKHG5, RHOF, RPL35, SLC36A1, CYTH4, RBM48, CASP8AP2, BIRC5, NUDT16, DIS3L, UMODL1, PPP2R5C, CD1D, LCLAT1, CXCR4, RPL11, FOXRED2, PLGRKT, SETD1B, IFT74, IQGAP3, DTNBP1, PTOV1, C2orf81, CBX6, IRAG2, ZNF684, MAN2B2, LAX1, NCKAP1L, USP28, PPFIA3, ABCD4, TFDP1, PFN4, HSP90AA1, FBXO8, ZNF836, SMIM5, SLC3A2, ERCC3, NACA, ATXN7L2, KRCC1, PAXIP1, AKAP13, BRMS1L, HNRNPA1L2, ZNF444, ZNF608, CC2D1B, TMOD3, INTS6, ACTR1A, GARNL3, RILPL2, BRD3, PHLDB3, CCDC82, TOP3B, ENKD1, ELF4, MAGOH, DYNLL1, PLEKHF2, MKNK1, ALDOA, THUMPD3, DDB2, CSF2RB, TCEANC2, RNF215, SLC38A12, MKRN1, TRIM46, ANKRD16, CRELD1, GGN, STRIP1, MYBL1, YJEFN3, GLCCI1, KIF3A, GAS2L1, BRF1, VRK3, AGTPBP1, NOSIP, TSC22D1, RPL23, PARN, TEDC2, SNAP23, SEMA4G, IDNK, ELOA, SELENOI, RIMKLB, WDR18, INCA1, TMED2, INO80C, TAGAP, MAP2K3, AP2S1, ZNF146, TMEM156, UQCC6, CUL4A, ICE2, KCTD2, PLD3, SMC2, D2HGDH, MBNL3, GPC2, NDC1, ARFGAP1, MBD1, INTS7, CSE1L, GNAZ, DOCK10, CYB561D2, APOBEC3G, FRS2, RNH1, CUEDC2, GOLGA2, ZNF792, TEX38, ZNF878, ZBTB26, FAM32A, NSMCE1, ZFYVE27, TMEM63B, RIPOR1, KPNB1, ATAD3A, NEMP2, ATP6V1C1, RAB30, ZBTB48, FEN1, HADHB, SLC43A1, ZNF318, MCRIP1, KLRK1, ATP5F1A, H2BC12, TMEM101, ALDH3B1, HELZ, HAUS5, BANP, CIDEB, ACIN1, COPS4, S100A13, VPS39, CUL4B, PLCB3, PCGF3, ABI3, RRBP1, MFSD6, TBC1D22B, HELQ, SH3BP1, SLC25A16, PTGR2, RPS3, ST6GALNAC6, DRD4, THOC7, RALGPS2, STIM2, CENPM, DCTN3, FNBP1, SYNE3, GCAT, PABPC4, GNG7, FRRS1, PPFIA1, CHCHD4, VEGFB, MAP3K10, GLO1, AIFM2, MTCL2, DND1, CTR9, CHTF8, RBFOX2, EIF2A, PLBD2, HM13, CD74, ZBTB34, FANCC, MC1R, CYB561A3, IGHMBP2, DELE1, RPL32, ZNF816-ZNF321P, MRPS15, POMT1, AARS2, HDIP1, VAMP3, RTCB, BRI3, IGF2R, MTMR9, NUDCD2, RUNX1, PEX12, COPS9, MRPS25, SVBP, GRIN3B, ZCCHC7, GPX3, MAN2A2, ZNF268, RPS6KA4, RPL37, ESS2, HTATIP2, GIPR, SLC23A3, CHAF1B, SCMH1, PTGES3, PCF11, SENP6, ZNF780B, ENOPH1, TEX19, ABHD8, RPL27, TERT, GPCPD1, SLC39A8, DNAJC10, CD48, ZNF850, NOL9, C6orf89, ATG14, RSRC2, SIAH2, RNPEP, TATDN2, MYL6, ATXN10, PSME1, MED27, RGS5, MCTS1, ZFP37, ALG1, THADA, NEK9, IFT22, GJC1, SP3, DHX8, ACAA1, RPL37A, METRN, SACK1G, SKIL, PLOD3, FAM219A, PNPO, BRIP1, TIA1, SLC35B2, PPARD, AGO1, NBPF1, KIF22, DOT1L, METTL8, SIN3B, HSD3B7, DGKA, SLC16A7, TNNC1, PARK7, PRIMPOL, DET1, TMA16, MINDY3, AKAP10, PRKAR2A, RUFY3, C10orf88, PIK3C3, PPP1R16A, DHX9, PYGM, NCAPG, TTC9, DEAF1, LYL1, MTMR14, SH2D3C, NUMB, SLC25A23, CIRSR, PLEKHG4, AVPI1, MAP6D1, CAPNS1, C5orf22, RPL8, TMEM41A, STAT2, MGME1, EAPP, ADIPOR2, ZNF546, PIGP, WDR83, FAM204A, FARSB, DARS1, EPN2, MLEC, LOXL2, MUTYH, PUDP, CADM1, MRPL3, ZNF136, ZBTB25, PIERCE1, ZNF554, HSD17B7, MZF1, NUDT16L1, NCK2, NAGA, ING5, ACADVL, PRKCA, USB1, AKAP11, STEAP1B, GRAMD1A, DEFB1, EP300, LUC7L2, HAUS4, TBCE, RECQL5, FUT6, ATP6V1B2, PABPC1, MATCAP1, GNG13, SLC43A2, SWAP70, DNAI7, KANSL2, MYCT1, ARHGAP1, KIF11, ACTR6, CYB5R4, FADS2, ACAD10, DUSP28, MRPL24, BRPF3, CS, KHNYN, EBF1, ZNF561, REC8, ASL, LIN37, RAB5C, IFT52, TAF3, ORAI2, EXD3, GPN2, PRIM1, EVI2A, DNAJC6, TRAK2, ST7L, ANGEL1, TRO, CCT8, NEK3, NCKAP5L
Column: 41598_2022_5947_MOESM5_ESM.xlsx-Two_Hours-Unnamed_1
Caption: depletion rapidly causes changes in gene body-associated polymerases at thousands of genes (Supplementary Table **S4**)  Supplementary Table S4

Paper: PMC8813994
